Paper: PMC12017851
Gene lists read by software from the paper's tables and supplementary files (Rummagene). Names were converted to human gene symbols, whatever the organism studied; row order is not kept.

Column: main.nxml-Table_1-Types
Genes (17): PML, SENP8, SENP5, TRIM28, SENP2, TOPORS, TRIM27, RANBP2, NSMCE2, PIAS2, PIAS4, SENP7, SENP3, PIAS3, SENP6, TRIM38, TRIM33
